Gene lists read by software from the paper's tables and supplementary files (Rummagene). Names were converted to human gene symbols, whatever the organism studied; row order is not kept.

Genes (7): SENP3, SENP5, SAE1, GAPDH, SENP1, PINK1, UBE2I
Column: 10565_2025_Article_10126.nxml-Table_1-Gene

Paper: PMC12789204
